Paper: PMC10781714
Gene lists read by software from the paper's tables and supplementary files (Rummagene). Names were converted to human gene symbols, whatever the organism studied; row order is not kept.

Column: mmc1.xlsx-Table_S1-Supplementary_Table_1_Differentially_expressed_proteins_of_110_ccRCC_patients_in_CPTAC
Caption: Supplementary material
Genes (1262): USP2, SLC22A8, CHDH, BRIX1, CD3E, UNC93B1, COL4A4, HK3, PAIP2B, SLC7A9, ALDH3A2, PPM1K, HACL1, GSTM3, PRDX3, CDK18, SFRP1, FMO1, DEFB1, CTHRC1, GRHPR, ADA2, MRPS31, MVP, FBP2, PGK2, MT1X, UQCRH, MCEE, NTN4, ATP6V1D, THEMIS2, CASR, EPS8L1, CORO1A, LRRK2, HPCAL1, NDUFAF5, APOBR, SYN2, DMAC2, MOXD1, USH1C, NFATC2, FKBP11, LRRC25, TMEM72, BHMT2, CHGB, SLIRP, GLB1, HSD17B8, NDUFV2, H1-5, TRPV2, ACO1, PTGS1, PDIA2, CYP17A1, SUCLA2, HAPLN1, SLC27A2, RAB3D, SLC34A1, FECH, CYTH4, SCD, PARD3B, ADH1C, SLC4A1, NHLRC3, H1-10, CCL14, UPB1, CLEC18A, COX6C, PLOD3, ITGAX, TMEM132E, SLC2A1, SMIM24, COL5A3, IDNK, FERMT1, HHLA2, BHMT, MYO1F, SLC22A4, C19orf33, PLA2G1B, ADAMTSL5, SERPINB8, CYP4A11, SNCA, LGALS3, PCCB, COA5, SLC9A9, RPL6, ALDH7A1, PSMB9, GGT5, NDUFB8, XPNPEP2, TGM2, SDR39U1, SURF6, AADAT, MT1E, NDUFA7, SMTNL2, ARHGAP45, CISD3, PTN, DAP3, UGT2B7, CTH, MAIP1, YOD1, GJB1, EVL, SIAE, PTGR3, FTH1, ALDOB, ATP1A1, NOX4, SLC47A2, PBX1, SLC15A2, PARP14, CRHBP, TCEAL2, UQCR11, CST3, ADH1B, ECHDC2, EHBP1L1, COL4A3, COL8A1, EPCAM, EHD2, ALDH8A1, ARHGAP25, ALDH1B1, GPAT3, IGFLR1, ENO2, MCAM, TKFC, HAVCR1, TRADD, MISP, VSIG4, P3H1, ARHGAP30, RPL35, PLEKHO2, KCNJ16, SMCO3, CTSH, CAMK1D, ATP6V0A4, NUDT8, CXCL14, ERO1A, C1orf116, NDUFB1, ANGPTL2, ADD2, ETNK2, NCEH1, FCGR3A, SLC15A4, MRPL30, SAMSN1, CKMT1A, SIRPA, ZNF420, DIAPH2, VAMP5, IKBIP, GAS2, EFHD2, SH2D1A, HK2, ISG15, TPMT, CAVIN1, SLC6A19, GPRC5C, AOAH, VWA2, NDRG1, EPB41L3, NDUFS6, NT5DC3, SOD3, LGALS9, ACY3, IL32, TGFB1, MPP7, NARS2, ACSF3, FREM1, CORO2B, UCHL1, DDB2, TLR3, ENTPD5, ATP6V1E1, HBG2, HCLS1, CASP4, NDUFC1, KCNAB2, WDR72, GLA, AGXT2, ATP6V1H, GMIP, STRA6, ANXA1, CELF2, PNCK, REG1A, PNMA2, ITGAL, SLPI, NCF4, GCDH, GGH, FABP5, CPQ, SLC7A8, HVCN1, TJP3, ACOT4, NPHS1, POSTN, RBP2, GFRA1, ABHD10, TFF1, HMCN1, SLC13A3, PAPLN, MSR1, FMO5, DACH1, ATP5MK, MRPL33, DPEP1, MRPS21, PTGDS, FAM169A, NDUFB3, FHIT, THBS4, NCF2, SLC25A42, MYO7B, NDUFS5, ESM1, ATP6V0D2, APOBEC3G, ANXA9, APOBEC3C, SUCLG1, TIMCC, PYCARD, GGT1, THNSL1, C22orf39, NAGLU, NEBL, BCKDHA, SDHA, PLCD1, PXDN, MT2A, PLCB2, CUBN, GPX3, TACC3, GMFG, NR2F2, TUBB3, PDK1, MCM6, LPGAT1, LMNB1, CA1, ALDH2, IL4I1, PTPRC, PALM3, LZTS3, BPGM, NAT8, PSAT1, FRAS1, STBD1, SPARC, CGREF1, YBX3, METTL26, P4HB, HLA-F, LZTS1, OXCT1, MRPS33, MYOC, FERMT3, TIPE2, GLRX5, ENPP1, RAMP2, FCGR1A, SUCLG2, ENO1, ZC3HAV1L, ARG1, RETN, EARS2, SLC5A10, SCARB1, MECOM, VWF, SLC26A6, SUGCT, PTH1R, APBB1IP, RHBDD2, PTPRD, COBLL1, NPHS2, SLC5A12, GUCY1A1, LOXL2, PDHB, PDE1A, SLC22A11, SLC16A9, ABCB1, RPL13, PARVG, RFLNB, PKM, MT-CO2, ACADM, FNDC3B, CGNL1, STK10, AOC1, ADH6, PPP1R1A, SLC16A4, TEFM, MOCS1, NPY, DPP9, LIPA, LDHA, PEBP4, AHNAK2, CDH13, CIT, SLC9A3, CMC2, DIO1, UQCRB, TP53I11, FCER1G, GASK1B, ELMO1, GATM, RAP2B, SLC16A3, ANGPT2, CHL1, INPP5D, ALDOA, AMT, ATP6V1B1, G6PC1, CA4, CGN, DNAJC28, SCUBE3, OGDHL, GPT2, MRPL41, NDUFV1, PROM2, LDAF1, PCK2, RPL23A, VAT1L, FOXRED1, IMPDH1, S100A9, PDHA1, ACP3, SPI1, RPL29, KCTD1, SDHAF1, ANGPTL4, RAB25, FABP1, DARS2, VAV1, SLC5A1, PLEK, ALDOC, RECQL, CHCHD5, CA9, PGAM1, PHYH, CPS1, ACSM2A, PFKP, ATP5IF1, DTX3L, TMEM177, GRB14, GK, CLYBL, ACP6, MCCC2, MCM5, MAN1C1, ATP6V1G3, DHCR24, LCP1, OLFML1, TACSTD2, EBNA1BP2, CLDN7, PDZK1IP1, BDH1, RPL4, MTRF1L, PFKFB2, SLC25A5, NDUFS1, STING1, OCLN, FASTKD5, FTCD, SP110, ADA, GDPD3, SLC23A3, CAV2, HCK, GFM1, SPHK2, VSIR, COQ6, PDZK1, ARSF, AGXT, SERPINE1, MAGI2, MACROD1, ACSS1, COX6A1, ABHD14A-ACY1, ITPR3, SH3PXD2B, MCM4, DUSP9, FMNL1, HAO2, CARD16, CHCHD4, UQCRFS1, HADH, DLST, RIOK2, TACO1, PHLDA3, CADM4, PCCA, MGAM, CD84, TAGLN3, NDUFA1, LNPK, ISG20, AOX1, SORT1, BTN3A2, ANPEP, NDUFA13, NDUFB6, SCGN, REEP6, GBP5, SARDH, GIMAP1-GIMAP5, MT-ND5, CSPG4, BCAT1, EGFR, CSDC2, APOA5, MAPRE2, ARHGAP22, COX4I1, ADHFE1, PRPH, THSD4, SASH3, NMI, GBP1, PCP4, SLC2A2, BTK, ETFA, CPT2, CHGA, SLC22A5, HSDL2, NEGR1, DCTPP1, PLOD2, MANBAL, PPP1R3G, PDIA5, AKR1B1, HOGA1, ACAA1, SDS, RRS1, RPL37, LYZ, SYN1, ITGB2, IYD, PHKB, MMUT, BST2, CD8A, P4HA2, GCSH, HAVCR2, CRACDL, NDUFB9, HBQ1, STAMBPL1, SLC22A13, COXFA4L2, SCD5, SLC17A3, LAMA4, GLYATL1, COQ4, ACE, PIPOX, MRPL19, DBT, ATP6V1G2, CBFB, JAK3, VCAN, ACSF2, PVALB, LILRB1, NCF1, HINT2, CD4, NDUFA11, GATD3, DNAJC12, CAVIN3, ABCC6, LTBP2, UQCRQ, TINAG, COL23A1, PLA2G2A, PLEKHA6, CNP, SLC34A3, ABAT, SLC2A9, NUBPL, CDHR5, AMACR, PECAM1, ECI2, GAL3ST4, COX5A, CBR4, EHHADH, ZNF503, GZMA, GPSM3, SAP30, HGF, PHKA2, RUNX3, SULT1C2, AASS, PRODH2, RIDA, FMO4, MRPS6, DAO, PLEKHA2, EPB41L5, SLIT2, GLYCTK, NDUFC2, ACSS3, NTN1, COX7A2L, ANXA4, UQCR10, ITGB6, HBZ, ENPP2, RAC2, FABP7, EPB41, TRIM9, ARLN, ENPP3, PRF1, RALYL, GYS1, TIMM8B, NDUFS8, FAP, CD48, PCK1, RNASE6, ABCC3, RCN1, ANK3, ACAT1, INHBE, ACOT2, SLC47A1, ABCG1, SLC6A6, ECHS1, MRPL44, CMTM4, FGL1, NDUFB5, SLC13A2, TBXAS1, PDE9A, MT-CO1, TPI1, APOBEC3F, VEGFB, LRPPRC, ECSCR, ANXA3, UMOD, GCAT, TUBAL3, GPRC5A, SLC3A2, COX6B1, FCGR2B, IFI16, MRPS17, PXMP2, SPTB, AFAP1L1, GIMAP2, HLA-DQA1, COA4, MT-ND1, FXYD4, BTN3A1, SLC22A2, HSPB8, SPON1, COX7C, PSMB8, NDUFB2, WAS, DDC, ART3, AIF1L, LGALS1, PTPMT1, SCPEP1, GLOD5, RFESD, PLCB1, LPCAT1, SLC25A4, AHR, IVD, MME, OAT, CASP8, VWA8, KIF26B, HSD11B2, GNE, NDUFB11, CAPS, CALML4, SOX9, TFF3, CDK1, COX8A, NDUFA8, SLC7A7, ARHGDIB, COL21A1, VKORC1, ARHGAP15, NR2F1, PNPLA2, PLIN2, SLC2A3, FTL, ESRP1, GPD1, MYL3, PPM1H, TOR4A, CLCN5, IGFBP3, GM2A, COXFA4, STK33, CMC1, VIL1, PGAM2, CEP170, PODXL, DOCK2, TSR1, SDSL, HIGD1A, ALDH5A1, MYOF, SLC43A3, COQ10A, PLXNC1, POLE3, COA6, LIME1, KGD4, BBOX1, RASAL3, NOP53, SLC43A2, ACOX2, ACSL1, PDHX, CDH16, OXSM, SLFN11, NDUFA3, FABP6, SLC4A4, PPP1R18, CCND1, INHBC, BPHL, CSTA, ADGRE2, APOL2, SLC3A1, CALML3, VIM, RGS10, BICD1, TYMP, PLA2G12B, CD70, GJA1, MYO1G, LPXN, PEPD, S100A8, CD200, TST, C5AR1, RASSF8, TRIM22, C1orf210, SLC5A9, CYP4F3, AKR7A3, PPP1R13L, CLIC5, MXRA5, ACTN3, CLDN2, ALDH4A1, AFMID, COL4A5, AK4, SLC5A2, NDUFS3, MIOX, NDUFB4, HLA-B, KCTD14, SKAP2, STAT1, HPGD, FXYD2, CALCRL, PHGDH, UQCRC1, EVI2B, RASSF2, H3C15, LCP2, SLC16A7, FLT1, TTC39A, TAPBPL, MCCC1, HLA-A, NOL3, ANK1, ANXA2, LARS2, SH3GL2, ACAD10, GPX8, MLKL, MTTP, FBP1, PI3, PAPPA2, P4HA1, NDUFS2, CLCNKB, PLGRKT, ADIPOQ, MARCKSL1, PDGFD, HSPA2, CD53, PGM2L1, AIFM1, COX5B, SPTA1, GPNMB, NAIP, CD180, CD163, SORD, IFI35, HLA-DRB4, PAPPA, ETFRF1, VSNL1, CDHR2, SLC5A8, ATP5PF, MTCH2, UGT3A1, GGACT, GRAP2, HLA-DQB1, SLC44A4, SH3YL1, OMD, DPYS, DEF6, COL3A1, SIGIRR, GZMK, NEK6, LIFR, ITGAM, DCLK1, TRIP13, L2HGDH, MT1G, SFXN5, HSD3B7, CD276, CCL5, ATP6V1C2, HPD, DCXR, APOL3, PTPRCAP, MAP4K1, CYP4F2, BIN2, MRPS28, F9, NDUFAF8, HBA1, ALDH6A1, CD2, HBG1, UBE2L6, HAPLN3, EPN3, GPHN, ALDH1L1, RNASE1, SLC12A1, SDHB, SLC1A4, ACSM3, KCNJ10, GPT, SH3BP5L, EAF2, DLD, PSMB10, RRAD, ACSL5, ATP1B1, OAS2, ACADSB, MCM3, ECHDC3, IDO1, PLIN4, SLC12A3, MISP3, LMAN2, PRKAR2B, CEMIP2, ETFDH, HLA-DPB1, CYP2J2, ITPRIP, AFG1L, CD247, NDUFA10, IGF2BP3, NDUFA2, STRIP2, TNFAIP6, CYCS, HBB, CD36, CAV1, FREM2, PGA3, RPL13A, NQO2, KMO, JAKMIP2, ADH1A, GIMAP6, ANKS4B, PYGL, CRLF3, WDFY4, OSMR, CCL15, NAPSA, SLC39A5, PREX1, MCM7, RMND1, PGK1, ICAM3, L1CAM, EPB42, RDH12, RAB27A, ALOX5, SCUBE1, HMGCL, MT3, NNMT, HLA-DRA, COBL, NDUFS4, NDUFB7, PDSS2, PCYT2, KCNJ15, RNASE2, MYH10, LILRB4, BCKDHB, DOCK10, COX7A2, HECW1, AGMAT, SMOC1, VCAM1, NDUFA6, ENTPD1, BSND, ESPN, KRT7, ERAP2, MNDA, CHP1, COA7, ACOT13, ADAMTS7, C1QTNF3, LLGL2, FHL2, ERBB2, SLC22A6, SUSD2, GALM, NDUFS7, SLC60A1, ATP6V1F, GLDC, FN1, KCP, NDUFAF4, MRPS14, SFXN2, RBP1, COQ3, ASS1, NCAPD3, CYRIB, DECR1, GALNT3, ALDH1A2, LYPLAL1, MAP6, CPNE6, OAS3, CRAT, STK4, PANX1, FYB1, DHTKD1, ACMSD, RSL1D1, MET, CRYAA, MYO9B, DMGDH, PLCXD3, FGF1, QPRT, MTCL1, SLC22A7, SIGLEC1, INPP5J, MAP3K7CL, CD74, MT1H, GYPA, GRAMD4, SPATA18, MRPS35, SKAP1, CHST9, HLA-DMB, ICAM1, CLDN10, SLC25A35, MRPS2, OLFML2A, NAGS, RAP1GAP, CSF1R, MSRA, ALOX5AP, TCAIM, SERPINH1, PLA2R1, PAH, ASPDH, IL16, LRP2, LAD1, NEFL, NCKAP1L, BAIAP2, TRAF3IP2, SLC23A1, CHAD, MCM2, NAPEPLD, PALM, SLC16A10, TAPBP, NUDT6, ITGA4, RGN, PRUNE2, AHSP, IGF2BP2, AK3, PPA2, AMN, TAP2, PHYHD1, CYP27A1, DOK3, AMDHD1, DSC1, MRPL53, LDHD, NDUFA9, DDN, LOX, GZMH, LYRM1, AP1M2, LAIR1, SAT2, DOK2, MRPS22, DHRS11, THBS2, PDLIM2, SDHAF3, SPTBN2, FBXO17, DCK, ACAD8, MAOA, SFN, CASP1, COCH, PCSK1N, SLC22A12, FKBP10, CRABP1, ITGA5, XYLB, PBLD, PRORP, PLOD1, HIBCH, COL1A2, AKAP5, CTSA, GULP1, EPX, PSMB5, TTC36, EPHX2, P2RX7, OXNAD1, SQSTM1, H3C1, DHRS4, NDUFA5, TGFBR3, ANK2, ERGIC1, IKZF1, MT1F, GLYAT, TMSB10, HLA-C, MMP14, ENPP6, SUOX, GPD1L, D2HGDH, COX17, VEGFA, TP53INP2, ACSM2B, NAMPT, NCOR2, RAB42, CALB1, SPINK5, TXNRD2, PLCL1, NDUFB10, SPINK1, AGPAT3, SLC36A2, APOO, TYROBP, CYP27B1, GBP2, RAB29, UQCRC2, TCAF2, FAM151A, SPARCL1, GBP4, ACAN, PAG1, SLC25A10, C11orf98, COLGALT1, ABCA8, SEMA5B, LETM1, RAB11FIP3, CKMT2, CST6, FDX1, TMEM141, CYBB, PRDX4, RHCE, BDH2, HBD, HLA-DMA, SPIRE1, POGLUT2, ADGRF1, GLIPR1, ENOSF1, RENBP, H6PD, EMILIN2, C11orf52, COL5A2, ABCD3, MTHFS, NPNT, RBP4, AUH, RRAS2, TREH, GKN1, AQP1, ACOX1, WFDC2, MT-ND2, TBC1D10C, PLA2G4F, AQP2, IGFBP2, ADSS1, S100A2, LSP1, CFHR5, ACOT11, NHERF1, NPC2, SEC14L4, TSPAN8, ANKRD12, SOAT1, LAMC3, NDUFA12, MPC2, TAP1, IDH2, SAMHD1, PC, ACLY, MUC13

Column: mmc1.xlsx-Table_S2-Supplementary_Table_2_Proteins_of_MEblue_module
Caption: Supplementary material
Genes (327): LSP1, DOK3, ITGAX, PALM, STK10, APOBEC3G, NQO2, GZMA, RAB42, HLA-C, DOCK10, VEGFB, C19orf33, CD2, GSTM3, ISG15, ITGB2, SIRPA, SP110, GBP5, LRRC25, ARLN, GRAP2, RAB3D, TYROBP, SPI1, ELMO1, CD8A, INPP5D, ADGRE2, STBD1, ALOX5, SERPINB8, IDO1, HK3, NCEH1, PPP1R18, MNDA, CD163, IGF2BP3, RCN1, PDIA5, MSR1, PARP14, HPGD, OAS2, HLA-F, TIPE2, TBC1D10C, LPCAT1, LAIR1, PLCB2, EVI2B, FKBP11, CORO1A, CAMK1D, CYRIB, MLKL, SLC7A7, HLA-DMA, PLEKHO2, THEMIS2, ARHGDIB, RRAD, TRIM22, TOR4A, HLA-DQB1, ABCC6, PTPRC, EFHD2, GPSM3, MGAM, ARHGAP30, RASSF8, LNPK, PLEK, AHR, ARHGAP45, HSPA2, MAP4K1, FABP6, SH2D1A, PTPRCAP, ITGAM, PHYHD1, GBP2, APOBR, SMTNL2, NAMPT, HLA-DPB1, PAIP2B, STAT1, FMNL1, HAPLN3, MMP14, ADA, BIN2, GZMH, NCF2, LMAN2, PLOD2, LIPA, AOAH, GBP4, NFATC2, VAV1, RUNX3, HSD3B7, HCK, TSR1, CSDC2, TLR3, HLA-DRA, VKORC1, MYL3, MYOF, BTK, DEF6, PANX1, SLIT2, DSC1, XYLB, COL4A3, ICAM3, ESPN, CD48, FCER1G, CSF1R, CD180, PLOD3, AGPAT3, UBE2L6, DHRS11, ABCC3, EVL, PDIA2, RASAL3, MET, MAP3K7CL, SAMSN1, SDS, GMFG, EPB41L5, ARHGAP15, IFI16, KCNAB2, TAPBPL, GMIP, NEFL, NEBL, CSTA, MYO1F, DCK, PLCD1, LILRB1, ERGIC1, LPGAT1, C1orf210, DOK2, PLXNC1, ISG20, HLA-DQA1, APOL2, LILRB4, PREX1, ADAMTSL5, CD247, TAP1, GZMK, NAIP, EPHX2, DHCR24, RGN, CYBB, ALDH1L1, SH3PXD2B, LCP1, CRLF3, COLGALT1, RASSF2, TAPBP, TACSTD2, CD53, GIMAP2, LYZ, ACSL5, SPIRE1, FNDC3B, CASP1, AFMID, SKAP1, CASP4, ZNF503, GAL3ST4, VSIR, CD4, SASH3, CYTH4, STK4, NCF1, FCGR1A, P2RX7, SLC39A5, CHAD, IL32, CELF2, GGACT, CCL5, LGALS9, BTN3A1, SLC1A4, SLC16A4, FYB1, VCAM1, P4HB, RAC2, CEMIP2, DPP9, LCP2, ADA2, IL4I1, SAMHD1, CARD16, PSMB5, P4HA1, IMPDH1, ALOX5AP, LLGL2, TBXAS1, SFN, SH3YL1, PLCL1, GPX8, LAD1, IKBIP, CD3E, APOBEC3C, IKZF1, TCAF2, FCGR3A, MYO1G, DTX3L, KMO, ARHGAP22, ITPR3, PSMB9, LPXN, APBB1IP, ITGA4, PRDX4, ERO1A, FERMT3, SQSTM1, CD276, F9, NCKAP1L, SLC16A3, FKBP10, SLC9A9, TRAF3IP2, HK2, FABP7, ARHGAP25, FAP, ICAM1, CD74, GBP1, SMIM24, APOL3, WAS, UNC93B1, PYCARD, PLOD1, OSMR, DOCK2, STING1, TACC3, WDFY4, PSMB10, CA4, NNMT, HLA-B, TRPV2, ITGAL, P4HA2, NCF4, JAK3, BST2, ATP6V1G2, IFI35, EHBP1L1, SERPINE1, SKAP2, RRAS2, CBFB, PNMA2, SIGLEC1, HVCN1, PARVG, HCLS1, H6PD, MT3, SOD3, RAB27A, RGS10, MYO9B, EMILIN2, KCTD1, BTN3A2, FCGR2B, IL16, P3H1, BCAT1, NPNT, VSIG4, TYMP, PSMB8, HLA-DMB, NTN4, TAP2, AKR1B1, GIMAP6, SUSD2, C5AR1, NMI, CD84, RIOK2
